Gene lists read by software from the paper's tables and supplementary files (Rummagene). Names were converted to human gene symbols, whatever the organism studied; row order is not kept.

Genes (30): UBB, FOS, SERPINF1, JPT1, HINT1, TAGLN, ARF4, HMGB2, HMGB1, TUBB, SERPING1, C1R, H2AZ1, FTH1, TUBA1B, RRM2, ORC6, DCN, SH3BGRL3, LUM, SELENOP, MYL6, TMSB10, NUSAP1, APOD, PCLAF, MYL12A, STOM, PTGDS, GAPDH
Column: dew008.nxml--Gene_symbol
Caption: 231 genes up-regulated and 10 down-regulated in cultured cells compared with biopsy cells (Table **I**)  Top differentially expressed genes between cell populationsFOSAPODDCNC1RSERPINF1SEPP1PTGDSLUMSERPING1STOMTMSB10MYL12AHINT1ARF4GAPDHSH3BGRL3UBBHN1MYL6FTH1TUBA1BH2AFZNUSAP1KIAA0101TUBBTAGLNHMGB2RRM2ORC6HMGB1

Paper: PMC4791917
